Paper: PMC5333359
Gene lists read by software from the paper's tables and supplementary files (Rummagene). Names were converted to human gene symbols, whatever the organism studied; row order is not kept.

Column: ncomms14357-s2.xlsx-Supplemental_Data_1-Unnamed_5
Caption: Supplementary Dataset 1Association data and annotation of all pQTLs
Genes (266): ABL2, ACP1, ADAMTS13, ADAMTS5, ADGRE2, AFM, AGRP, AGT, AHSG, AKR1A1, ALPL, ANG, ANXA1, ANXA2, APCS, APOB, APOE, ARSB, ASAH2, BCAM, BCAR3, BST1, C1R, C1S, C7, CA13, CA6, CAMK1, CAMK1D, CASP3, CAST, CAT, CCL1, CCL14, CCL15, CCL16, CCL17, CCL18, CCL21, CCL23, CCL25, CCL3, CCL3L1, CCL4L1, CCL5, CCL7, CCL8, CCN4, CD109, CD200, CD209, CD27, CD300C, CD33, CD36, CD55, CDH5, CDON, CFB, CFH, CFHR5, CFI, CFP, CHIT1, CHST15, CMPK1, CNDP1, CNTN2, CNTN5, COLEC11, CPB2, CPNE1, CRIPTO, CSF3, CST1, CST2, CST3, CST5, CST7, CTSA, CTSB, CTSS, CTSZ, CXCL1, CXCL10, CXCL11, CXCL6, DAPK2, DKK3, DKK4, DPT, DYNLRB1, ECE1, ECM1, EDAR, ENG, ENTPD5, EPHA1, EPHB2, ERAP1, ESAM, ESD, ESR1, ETHE1, F11, F5, F7, FCER2, FCGR3B, FCN1, FCN2, FCRL3, FETUB, FGF2, FLT4, FN1, FRZB, FUT3, GFRA2, GNLY, GOT1, GP6, GPC5, GPNMB, GRN, GZMA, HAVCR2, HGFAC, HJV, HP, HPX, HRG, ICAM1, ICAM2, ICAM5, IGF1, IGF2R, IGFBP3, IGFBP7, IL12RB1, IL15RA, IL16, IL17RA, IL17RB, IL17RD, IL18R1, IL18RAP, IL19, IL1B, IL1RAP, IL23R, IL25, IL27RA, IL33R, IL36R, IL5, IL5RA, IL6R, IL6ST, IL7R, IMPDH1, IMPDH2, INSR, JAG1, KDR, KIR2DL4, KLK12, KLK7, KLKB1, KLRK1, KNG1, KYNU, LCMT1, LEPR, LGALS3, LILRB1, LILRB2, LRPAP1, LY9, LYZ, MAP2K2, MAP2K4, MAPKAPK2, MAPKAPK3, MASP1, MBL2, MED1, MET, METAP2, MFGE8, MIA, MICA, MICB, MIF, MMP1, MMP12, MMP7, MMP8, MSR1, MST1, NAAA, NAGK, NCR3, NID1, NOTCH1, NXPH1, OCIAD1, PCSK7, PDCD1LG2, PDE5A, PDGFRB, PDK1, PI3, PIGR, PLA2G2A, PLG, PLXNC1, POMC, PPA1, PPID, PPIE, PROC, PRSS2, PRSS27, RARRES2, RELT, RET, RGMA, SAA1, SCARF1, SELE, SELL, SELP, SEMA3A, SEMA3E, SERPINA1, SERPINA3, SERPINA4, SERPIND1, SERPING1, SIGLEC14, SIGLEC6, SIGLEC9, SIRT2, SLAMF7, SMPDL3A, SNRPF, SOD2, SPARCL1, SPINT1, SPINT2, SPON1, STK17B, TEK, TFF3, TGFBI, THBS2, TIE1, TIMP3, TNC, TNFAIP6, TPSB2, TXNDC12, TYK2, VWF, WFIKKN2

Column: ncomms14357-s2.xlsx-Supplemental_Data_1-Unnamed_48
Caption: Supplementary Dataset 1Association data and annotation of all pQTLs
Genes (12): ADAMDEC1, ANKRA2, ANTXR1, CBLN2, CHI3L2, CXCL5, GRIN2B, ITIH6, JUP, LIMS1, MLH3, SLC6A20

Column: ncomms14357-s2.xlsx-Supplemental_Data_1-Unnamed_49
Caption: Supplementary Dataset 1Association data and annotation of all pQTLs
Genes (86): ABO, ACAD11, ACKR2, ACP1, ADAMTS5, AFM, APOB, APOH, BBOF1, BST1, C1S, C7, C8B, CA6, CCL14, CCL23, CCL8, CCRL2, CD33, CDON, CFH, CFHR4, CHIT1, CPB2, CST1, CST3, CTSS, CXCL10, E2F5, ECM1, EPHA1, ERAP1, F13B, F5, FBN3, FCGR2A, FCRL3, FN1, FRZB, FUT3, HAVCR2, HLA-B, HRG, HSPA1L, ICAM1, IL12RB1, IL17RD, IL1R1, IL23R, IL5RA, IL6ST, KDR, KNG1, KYNU, LEPR, LILRB1, LTF, LYZ, MRPS21, NAAA, OAF, OR12D3, PDE4A, PLXNC1, PMFBP1, PPID, PPP1R18, PRIMPOL, PROCR, PTCRA, RNF123, SELP, SEMA3E, SERPING1, SIGLEC6, SKIC2, SMPDL3A, SPARCL1, TEK, TLR4, TMEM81, TNC, TNFAIP6, TRIM15, TRIM31, TRIM58

Column: ncomms14357-s4.xlsx-Supplemental_Data_3-EntrezGeneSymbol1
Caption: Supplementary Dataset 3Gaussian Graphical Model edges
Genes (876): A2M, ABL1, ABL2, ACAN, ACE2, ACP5, ACVR1B, ACVRL1, ACY1, ADAM12, ADAM9, ADAMTS1, ADAMTS13, ADAMTS15, ADAMTS4, ADAMTS5, ADCYAP1, ADGRE2, ADIPOQ, AGER, AGR2, AGRP, AGT, AHSG, AIF1, AIMP1, AIP, AKR1A1, AKR7A2, ALB, ALPL, AMH, AMHR2, AMN, ANGPT1, ANGPT2, ANGPT4, ANGPTL3, ANGPTL4, ANP32B, ANXA1, ANXA2, APCS, APOB, APOE, APP, AREG, ARG1, ARID3A, ARPP19, ARSA, ARSB, ARTN, ASAH2, ASGR1, ATP5F1B, AURKA, AURKB, AZU1, B2M, BCAM, BCAN, BCL2, BCL2A1, BCL2L1, BDNF, BGN, BIRC3, BIRC5, BIRC7, BMP1, BMP10, BMP6, BMP7, BMPER, BMPR1A, BMPR2, BMX, BOC, BPI, BSG, BST1, C1QBP, C1R, C1S, C2, C3, C5, C6, C7, C9, CA1, CA10, CA3, CA4, CA6, CA7, CA9, CADM1, CADM3, CALR, CAMK1, CAMK1D, CAMK2A, CAMK2B, CAMK2D, CAMKK1, CAPG, CASP2, CASP3, CAST, CAT, CBX5, CCDC80, CCL1, CCL13, CCL14, CCL15, CCL17, CCL18, CCL19, CCL2, CCL20, CCL21, CCL22, CCL23, CCL24, CCL25, CCL27, CCL28, CCL3, CCL3L1, CCL4L1, CCL5, CCL7, CCL8, CCN2, CCN4, CCNB1, CD109, CD163, CD207, CD209, CD22, CD226, CD300C, CD33, CD36, CD4, CD40LG, CD48, CD5L, CD80, CD84, CD86, CDC37, CDC42BPB, CDH1, CDH12, CDH2, CDH3, CDH5, CDH6, CDKN1B, CDNF, CFB, CFC1, CFD, CFHR5, CFI, CFL1, CFP, CHEK1, CHEK2, CHIT1, CHL1, CHRDL1, CHST15, CHST2, CHST6, CKB, CKM, CLEC11A, CLEC4M, CLEC7A, CLU, CMA1, CMPK1, CNDP1, CNDP2, CNTF, CNTFR, CNTN1, CNTN2, CNTN5, COL18A1, COL23A1, COL8A1, COLEC11, COLEC12, COMMD7, COTL1, CPB2, CPE, CRIPTO, CRISP3, CRLF2, CSF1, CSF1R, CSF3, CSF3R, CSNK2A1, CST2, CST3, CST4, CST5, CST6, CST7, CTF1, CTLA4, CTSA, CTSB, CTSC, CTSD, CTSE, CTSG, CTSS, CTSV, CTSZ, CX3CL1, CXCL1, CXCL10, CXCL11, CXCL13, CXCL16, CXCL5, CXCL6, CXCL8, CYCS, CYP3A4, DAPK2, DBNL, DCN, DCTN2, DCTPP1, DDC, DDR2, DDX19B, DHH, DIABLO, DKK1, DKK3, DKK4, DKKL1, DLL4, DMP1, DNAJB1, DPP7, DPT, DSC3, DSG1, DSG2, DUSP3, DYNLL1, DYNLRB1, DYRK3, ECE1, ECM1, EDA, EDA2R, EDAR, EEF1B2, EFNA4, EFNB3, EGFR, EHMT2, EIF4EBP2, EIF4G2, EIF5, EIF5A, ENG, ENTPD1, ENTPD3, ENTPD5, EPB41, EPHA1, EPHA3, EPHA5, EPHB2, EPHB6, EPO, EPOR, EPS15L1, ERBB2, ERBB3, ERBB4, EREG, ERP29, ESAM, ESM1, ESR1, ETHE1, F10, F11, F2, F3, F7, F9, FABP3, FABP5, FAM107A, FAM107B, FAP, FASLG, FCAR, FCER2, FCGR1A, FCGR3B, FCN1, FCN2, FCN3, FCRL3, FER, FETUB, FGF1, FGF10, FGF12, FGF16, FGF17, FGF18, FGF19, FGF2, FGF20, FGF23, FGF4, FGF5, FGF6, FGF7, FGF8, FGF9, FGFR1, FGFR2, FGFR3, FGFR4, FGG, FGR, FLT3, FLT3LG, FLT4, FN1, FOLH1, FRZB, FST, FSTL3, FUT3, FYN, GAS1, GCG, GCKR, GDF11, GDF5, GDF9, GFAP, GFRA1, GFRA2, GFRA3, GHR, GNLY, GNS, GOT1, GP1BA, GP6, GPC2, GPC3, GPT, GRAP2, GRN, GSN, GSTA3, GSTP1, GZMA, GZMB, GZMH, H1-2, H2AZ1, HAMP, HAPLN1, HAT1, HAVCR2, HBEGF, HCK, HDAC8, HGF, HGFAC, HINT1, HIPK3, HJV, HMGB1, HMGCR, HMOX2, HNRNPAB, HNRNPK, HP, HPX, HRG, HS6ST1, HSD17B1, HSD17B10, HSPA1A, HSPD1, HTRA2, IBSP, ICAM1, ICAM2, ICAM3, ICAM5, ICOSLG, IDE, IDS, IDUA, IFNA2, IFNG, IFNGR1, IFNL1, IFNL2, IGF1, IGFBP1, IGFBP2, IGFBP3, IGFBP4, IGFBP5, IGFBP6, IGFBP7, IL10, IL10RB, IL11, IL11RA, IL12RB1, IL12RB2, IL13, IL13RA1, IL15RA, IL16, IL17A, IL17B, IL17D, IL17F, IL17RA, IL17RD, IL18BP, IL18R1, IL18RAP, IL19, IL1B, IL1R1, IL1RAP, IL2, IL20, IL20RA, IL22, IL22RA1, IL23R, IL24, IL25, IL2RA, IL2RG, IL3, IL33R, IL36R, IL37, IL3RA, IL4, IL4R, IL5, IL5RA, IL6, IL6ST, IL7, IL7R, INHBA, INS, INSR, ITIH4, JAG2, JAK2, JAM2, JAM3, KAT6A, KDR, KIR2DL4, KIR3DL2, KIRREL3, KIT, KLK11, KLK12, KLK13, KLK14, KLK3, KLK4, KLK5, KLK6, KLK7, KLK8, KLKB1, KLRF1, KLRK1, KPNA2, KRAS, KREMEN2, KYNU, L1CAM, LAYN, LCK, LCMT1, LCORL, LDHB, LEP, LGALS2, LGALS3, LGALS3BP, LGALS4, LGALS8, LGMN, LIFR, LILRB1, LIN7B, LMNB1, LPO, LRIG3, LRP8, LRPAP1, LRRTM1, LRRTM3, LSAMP, LTA, LTA4H, LTBR, LTF, LY86, LY9, LYN, LYVE1, MAP2K1, MAP2K2, MAP2K4, MAPK1, MAPK11, MAPK13, MAPK8, MAPKAPK2, MAPKAPK3, MAPKAPK5, MAPT, MASP1, MATK, MATN2, MATN3, MB, MBD4, MBL2, MDK, MDM2, MED1, MEPE, MET, METAP1, MFGE8, MFRP, MIA, MICA, MMEL1, MMP1, MMP10, MMP12, MMP13, MMP14, MMP17, MMP2, MMP3, MMP7, MMP8, MMP9, MPL, MPO, MRC1, MRC2, MSLN, MSN, MSR1, MST1, MST1R, NAAA, NACA, NAGK, NAMPT, NANOG, NBL1, NCAM1, NCK1, NCR1, NCR2, NCR3, NGF, NID1, NID2, NLGN4X, NME1, NMT1, NOTCH2, NOTCH3, NPPA, NPPB, NR1D1, NR3C1, NRCAM, NRP1, NRXN1, NRXN3, NSFL1C, NTF3, NTF4, NTN4, NTRK1, NTRK2, NUDCD3, OCIAD1, OLR1, OPCML, OSM, P4HB, PAFAH1B2, PAK3, PAK5, PAK6, PAPPA, PARK7, PCNA, PCSK7, PDCD1LG2, PDE2A, PDE3A, PDE4D, PDGFA, PDGFB, PDGFC, PDGFRB, PDIA3, PDXP, PECAM1, PES1, PF4, PFDN5, PGAM1, PGF, PGK1, PGLYRP1, PI3, PIGR, PIK3CG, PLA2G10, PLA2G1B, PLA2G2A, PLA2G2E, PLA2G5, PLA2G7, PLAT, PLAU, PLAUR, PLCG1, PLG, PLK1, PLXNC1, POMC, PON1, POR, POSTN, PPBP, PPIA, PPIB, PPP3R1, PPY, PRDX1, PRDX5, PRDX6, PRKACA, PRKCD, PRKCI, PRKCQ, PRKCZ, PRL, PROC, PROK1, PROS1, PRSS1, PRSS22, PRSS27, PRSS3, PRTN3, PSMA1, PSMA2, PSMA6, PSMD7, PSME1, PSPN, PTEN, PTGS2, PTH, PTHLH, PTK2, PTK6, PTN, PTPN1, PTPN11, PTPN2, PYY, RAD51, RARRES2, RASA1, RB1, RBM39, REN, RET, RETN, RGMA, RGMB, ROBO2, ROBO3, ROR1, RPS27A, RPS3, RPS6KA3, RPS6KA5, RPS7, RPSA, RSPO2, SAA1, SCARF2, SCT, SELE, SELL, SEMA3A, SEMA3E, SERPINA1, SERPINA3, SERPINA4, SERPINA5, SERPINA6, SERPINA7, SERPINC1, SERPIND1, SERPINE1, SERPINE2, SERPINF2, SERPING1, SEZ6L2, SFN, SFRP1, SFTPD, SGTA, SH2D1A, SHBG, SHH, SIGLEC1, SIGLEC14, SIGLEC6, SIGLEC7, SIGLEC9, SIRT2, SKP1, SLAMF6, SLC25A18, SLITRK5, SLPI, SMPDL3A, SNX4, SOD1, SORCS2, SPARC, SPARCL1, SPHK2, SPINT1, SPINT2, SPON1, SPTAN1, SST, STAB2, STC1, STK16, STK17B, STX1A, SYNCRIP, TACSTD2, TBK1, TBP, TEC, TEK, TF, TFF3, TFPI, TG, TGFB1, TGFB2, TGFBI, TGFBR3, TGM3, THBS1, THBS2, THBS4, TIE1, TIMP1, TIMP2, TIMP3, TK1, TKT, TLR2, TMPRSS15, TNC, TNF, TNFAIP6, TNFRSF10A, TNFRSF11B, TNFRSF12A, TNFRSF13B, TNFRSF13C, TNFRSF14, TNFRSF17, TNFRSF18, TNFRSF19, TNFRSF1A, TNFRSF1B, TNFRSF25, TNFRSF4, TNFRSF6B, TNFRSF8, TNFRSF9, TNFSF11, TNFSF12, TNFSF13B, TNFSF14, TNFSF15, TNFSF18, TNFSF4, TNFSF8, TNFSF9, TNNI3, TOP1, TPM1, TPM2, TPO, TPSG1, TSLP, TXNDC12, TYK2, TYMS, TYRO3, UBE2I, UBE2L3, UFM1, ULBP1, ULBP2, ULBP3, UNC5C, VCAM1, VEGFA, VEGFC, VIP, VWF, WFIKKN1, WFIKKN2, WIF1, WNT7A, XCL1, XPNPEP1, XRCC6, YES1, ZAP70

Column: ncomms14357-s4.xlsx-Supplemental_Data_3-EntrezGeneSymbol2
Caption: Supplementary Dataset 3Gaussian Graphical Model edges
Genes (897): A2M, ABL1, ABL2, ACAN, ACE2, ACP5, ACVRL1, ACY1, ADAM12, ADAM9, ADAMTS1, ADAMTS13, ADAMTS15, ADAMTS4, ADAMTS5, ADCYAP1, ADGRG5, ADIPOQ, ADSL, AFM, AGER, AGR2, AGT, AHSG, AIF1, AIMP1, AIP, AK1, AKR1A1, AKR7A2, ALB, ALCAM, ALPL, AMH, AMHR2, AMN, ANG, ANGPTL3, ANGPTL4, ANP32B, ANXA1, ANXA2, ANXA6, APOB, APOD, APOE, APP, ARG1, ARID3A, ARPP19, ARSA, ARSB, ASAH2, ASGR1, ATP5F1B, AURKA, AURKB, B2M, BCAM, BCAN, BCAR3, BCL2, BCL2A1, BCL2L1, BDNF, BGN, BIRC3, BIRC5, BIRC7, BMP1, BMP10, BMP6, BMP7, BMPER, BMPR1A, BMPR2, BMX, BOC, BPI, BRF1, BST1, C1QBP, C1R, C1S, C2, C3, C5, C6, C7, C9, CA1, CA10, CA13, CA2, CA3, CA4, CA6, CA9, CADM1, CADM3, CALR, CAMK1, CAMK1D, CAMK2A, CAMK2B, CAMK2D, CAMKK1, CAPG, CASP10, CASP2, CASP3, CAST, CAT, CBX5, CCDC80, CCL1, CCL11, CCL13, CCL14, CCL15, CCL16, CCL17, CCL18, CCL19, CCL2, CCL22, CCL23, CCL24, CCL25, CCL3, CCL3L1, CCL4L1, CCL7, CCL8, CCN2, CCNB1, CD109, CD163, CD200, CD200R1, CD207, CD209, CD22, CD226, CD27, CD274, CD300C, CD36, CD4, CD40LG, CD48, CD55, CD5L, CD70, CD80, CD84, CD86, CDC37, CDH1, CDH12, CDH15, CDH2, CDH5, CDH6, CDKN1B, CDNF, CDON, CFB, CFD, CFH, CFHR5, CFP, CHEK1, CHEK2, CHIT1, CHL1, CHRDL1, CHST15, CHST2, CHST6, CKAP2, CKB, CKM, CLEC11A, CLEC4M, CLEC7A, CMA1, CMPK1, CNDP1, CNDP2, CNTF, CNTN1, CNTN4, CNTN5, COL23A1, COL8A1, COLEC11, COLEC12, COMMD7, COTL1, CPE, CRIPTO, CRISP3, CRK, CRLF2, CRP, CRTAM, CSF1, CSF1R, CSF2, CSF3, CSF3R, CSNK2A1, CST1, CST2, CST3, CST5, CST6, CST7, CTF1, CTLA4, CTSA, CTSB, CTSC, CTSD, CTSE, CTSH, CTSS, CTSV, CTSZ, CX3CL1, CXCL1, CXCL10, CXCL11, CXCL12, CXCL13, CXCL5, CXCL6, CXCL8, CYCS, DAPK2, DBNL, DCTN2, DCTPP1, DDC, DDR1, DDR2, DDX19B, DHH, DIABLO, DKK1, DKK3, DKK4, DKKL1, DLL1, DLL4, DMP1, DNAJB1, DNAJC19, DPP7, DPT, DSC3, DSG1, DSG2, DUSP3, DYNLL1, DYNLRB1, DYRK3, ECE1, EDA, EDA2R, EEF1B2, EFNB3, EGFR, EIF4A3, EIF4EBP2, EIF4G2, ELANE, ENG, ENPP7, ENTPD1, ENTPD3, ENTPD5, EPB41, EPHA1, EPHA10, EPHA2, EPHA3, EPHA5, EPHB2, EPHB4, EPHB6, EPOR, EPS15L1, ERAP1, ERBB4, EREG, ERP29, ESAM, ESD, ESM1, ETHE1, F10, F2, F3, F5, F7, F9, FABP3, FABP5, FAM107B, FAP, FASLG, FCAR, FCER2, FCGR1A, FCGR3B, FCN2, FCN3, FCRL3, FER, FETUB, FGF1, FGF12, FGF17, FGF2, FGF20, FGF4, FGF5, FGF6, FGF7, FGF8, FGFR1, FGFR2, FGFR3, FGFR4, FGG, FGR, FLRT1, FLT3, FN1, FOLH1, FRZB, FST, FSTL3, FUT3, FUT5, FYN, GAPDH, GAS1, GCG, GCKR, GDF11, GDF2, GDF9, GFAP, GFRA1, GFRA3, GHR, GNLY, GNS, GOT1, GP1BA, GPC2, GPC3, GPC5, GPI, GPNMB, GPT, GRAP2, GREM1, GRN, GSN, GSTA3, GSTP1, GZMA, GZMB, GZMH, H1-2, H2AZ1, HAMP, HAPLN1, HAVCR2, HBEGF, HCK, HDAC8, HDGFL2, HGF, HIBADH, HINT1, HIPK3, HJV, HMGB1, HMGCR, HNRNPA2B1, HNRNPAB, HNRNPK, HPGD, HPX, HRG, HS6ST1, HSD17B1, HSD17B10, HSPA1A, HSPA8, HTRA2, IBSP, ICAM1, ICAM2, ICAM5, ICOSLG, IDE, IDS, IFNA2, IFNG, IFNGR1, IFNL1, IFNL2, IGF1, IGF1R, IGF2R, IGFBP1, IGFBP2, IGFBP3, IGFBP5, IGFBP7, IL10, IL10RB, IL11, IL11RA, IL12RB2, IL13, IL15RA, IL16, IL17A, IL17B, IL17D, IL17F, IL17RB, IL17RC, IL17RD, IL18BP, IL19, IL1A, IL1B, IL1R1, IL1RAPL2, IL2, IL20, IL20RA, IL22, IL22RA1, IL22RA2, IL23R, IL24, IL25, IL27RA, IL3, IL33R, IL34, IL3RA, IL4, IL4R, IL5, IL5RA, IL6, IL6R, IL6ST, IL7, IL7R, IMPDH1, IMPDH2, ING1, INHBA, INS, INSR, JAG1, JAG2, JAK2, JAM2, JAM3, JAML, KAT6A, KDR, KIF23, KIR2DL4, KIR3DL2, KIR3DS1, KIRREL3, KLK11, KLK12, KLK13, KLK14, KLK3, KLK5, KLK6, KLK7, KLK8, KLKB1, KLRF1, KLRK1, KNG1, KPNA2, KPNB1, KRAS, KREMEN2, KRT18, KYNU, L1CAM, LAG3, LAYN, LCK, LCMT1, LCORL, LDHB, LEP, LEPR, LGALS3, LGALS3BP, LGALS4, LGALS8, LGMN, LIFR, LILRB1, LILRB2, LIN7B, LMNB1, LPO, LRIG3, LRPAP1, LRRTM1, LRRTM3, LSAMP, LTA, LTA4H, LTBR, LTF, LY9, LYN, LYVE1, LYZ, MAP2K1, MAP2K2, MAP2K4, MAPK1, MAPK11, MAPK12, MAPK13, MAPK8, MAPK9, MAPKAPK2, MAPKAPK3, MAPKAPK5, MAPT, MASP1, MATK, MATN2, MATN3, MBD4, MDH1, MDK, MDM2, MED1, MEPE, METAP1, MFGE8, MFRP, MIA, MICA, MICB, MIF, MMP1, MMP10, MMP12, MMP13, MMP14, MMP16, MMP17, MMP2, MMP7, MMP8, MMP9, MPL, MRC2, MSLN, MSN, MSR1, MST1, MST1R, NAAA, NACA, NAGK, NAMPT, NBL1, NCAM1, NCK1, NCR1, NCR2, NCR3, NGF, NID1, NID2, NLGN4X, NME1, NMT1, NOTCH1, NOTCH2, NOTCH3, NPPA, NPPB, NR1D1, NR3C1, NRCAM, NRP1, NRXN1, NRXN3, NSFL1C, NTF3, NTF4, NTN4, NTRK1, NTRK2, NUDCD3, NXPH1, OCIAD1, OLFM4, OLR1, OMD, OPCML, OSM, P4HB, PAK3, PAK5, PAPPA, PARK7, PCNA, PCSK7, PCSK9, PDCD1LG2, PDE11A, PDE2A, PDE3A, PDE4D, PDE7A, PDE9A, PDGFA, PDGFB, PDGFC, PDGFRB, PDIA3, PDK1, PDPK1, PDXP, PEBP1, PECAM1, PES1, PF4, PFDN5, PGAM1, PGF, PGK1, PGLYRP1, PI3, PIGR, PIK3CG, PIM1, PLA2G10, PLA2G1B, PLA2G2A, PLA2G2E, PLA2G5, PLA2G7, PLAU, PLCG1, PLG, PLK1, PLXNC1, POMC, PON1, POSTN, PPA1, PPBP, PPIA, PPIB, PPID, PPIE, PPIF, PPP3R1, PPY, PRDX1, PRDX5, PRDX6, PRKACA, PRKCD, PRKCG, PRKCI, PRKCQ, PRKCZ, PRL, PRLR, PROC, PROS1, PRSS1, PRSS2, PRSS22, PRSS27, PRSS3, PRTN3, PSMA1, PSMA2, PSMA6, PSMD7, PSME1, PSME3, PSPN, PTEN, PTGS2, PTH, PTHLH, PTK2, PTK6, PTN, PTPN1, PTPN2, PTPN6, PYY, RAD51, RAN, RARRES2, RASA1, RB1, RBM39, RBP4, RELT, REN, RET, RETN, RGMA, RGMB, ROBO2, ROBO3, RPS27A, RPS3, RPS6KA3, RPS6KA5, RPS7, RPSA, RSPO2, RTN4, RTN4R, S100A9, SAA1, SCARB2, SCARF1, SCARF2, SCGB2A1, SCT, SELE, SELL, SELP, SEMA3A, SEMA3E, SEMA6A, SERPINA1, SERPINA3, SERPINA4, SERPINA5, SERPINA6, SERPINC1, SERPIND1, SERPINE1, SERPINE2, SERPINF2, SERPING1, SET, SEZ6L2, SFN, SFRP1, SFTPD, SGTA, SH2D1A, SHBG, SHH, SIGLEC1, SIGLEC14, SIGLEC6, SIGLEC7, SIRT2, SKP1, SLAMF6, SLAMF7, SLC25A18, SLPI, SMPDL3A, SNRPF, SNX4, SOD1, SOD2, SORCS2, SPARC, SPARCL1, SPHK1, SPHK2, SPINT1, SPOCK1, SPOCK2, SPON1, SPTAN1, SRC, SSRP1, SST, STAB2, STC1, STIP1, STK16, STK17B, STX1A, SYNCRIP, TBK1, TBP, TEC, TEK, TF, TFF3, TFPI, TG, TGFB2, TGFB3, TGFBI, TGFBR2, TGM3, THBS1, THBS2, THBS4, TIE1, TIMP2, TK1, TLR2, TMPRSS15, TNC, TNF, TNFAIP6, TNFRSF10A, TNFRSF11A, TNFRSF12A, TNFRSF13C, TNFRSF14, TNFRSF18, TNFRSF19, TNFRSF1A, TNFRSF1B, TNFRSF21, TNFRSF25, TNFRSF4, TNFRSF6B, TNFRSF9, TNFSF12, TNFSF13B, TNFSF14, TNFSF15, TNFSF18, TNFSF4, TNFSF8, TNNI2, TNNI3, TOP1, TPI1, TPM1, TPM2, TPO, TPSB2, TPSG1, TSLP, TXNDC12, TYK2, TYMS, UBE2L3, UCHL1, UFM1, ULBP1, ULBP2, UNC5C, UNC5D, VCAM1, VEGFA, VEGFC, VIP, VWF, WFIKKN1, WFIKKN2, WIF1, WNT7A, XCL1, XPNPEP1, XRCC6, YES1, ZAP70

Column: ncomms14357.nxml--Candidate_cis-gene_s
Genes (12): ABO, APOC4, C1S, CPN1, DHX38, OAF, POC1B-GALNT4, PROZ, SARM1, SIK3, TRPC4AP, ZC3H13

Column: ncomms14357-s3.xlsx-Supplemental_Data_2-EntrezGeneSymbol
Caption: Supplementary Dataset 2Annotation of the SOMAmer probes
Genes (1043): A2M, ABL1, ABL2, ACAN, ACE2, ACP1, ACP5, ACVR1B, ACVRL1, ACY1, ADAM12, ADAM9, ADAMTS1, ADAMTS13, ADAMTS15, ADAMTS4, ADAMTS5, ADCYAP1, ADGRE2, ADGRG5, ADIPOQ, ADSL, AFM, AGER, AGR2, AGRP, AGT, AHSG, AIF1, AIMP1, AIP, AK1, AKR1A1, AKR7A2, ALB, ALCAM, ALPL, AMH, AMHR2, AMN, ANG, ANGPT1, ANGPT2, ANGPT4, ANGPTL3, ANGPTL4, ANP32B, ANXA1, ANXA2, ANXA6, APCS, APOB, APOD, APOE, APP, AREG, ARG1, ARID3A, ARPP19, ARSA, ARSB, ARTN, ASAH2, ASGR1, ATP5F1B, AURKA, AURKB, AZU1, B2M, BCAM, BCAN, BCAR3, BCL2, BCL2A1, BCL2L1, BDNF, BGN, BIRC3, BIRC5, BIRC7, BMP1, BMP10, BMP6, BMP7, BMPER, BMPR1A, BMPR2, BMX, BOC, BPI, BRF1, BSG, BST1, BTK, C1QBP, C1R, C1S, C2, C3, C5, C6, C7, C9, CA1, CA10, CA13, CA2, CA3, CA4, CA6, CA7, CA9, CADM1, CADM3, CALR, CAMK1, CAMK1D, CAMK2A, CAMK2B, CAMK2D, CAMKK1, CAPG, CASP10, CASP2, CASP3, CAST, CAT, CBX5, CCDC80, CCL1, CCL11, CCL13, CCL14, CCL15, CCL16, CCL17, CCL18, CCL19, CCL2, CCL20, CCL21, CCL22, CCL23, CCL24, CCL25, CCL27, CCL28, CCL3, CCL3L1, CCL4L1, CCL5, CCL7, CCL8, CCN2, CCN4, CCNB1, CD109, CD163, CD200, CD200R1, CD207, CD209, CD22, CD226, CD27, CD274, CD300C, CD33, CD36, CD4, CD40LG, CD48, CD55, CD5L, CD70, CD80, CD84, CD86, CDC37, CDC42BPB, CDH1, CDH12, CDH15, CDH2, CDH3, CDH5, CDH6, CDKN1B, CDNF, CDON, CFB, CFC1, CFD, CFH, CFHR5, CFI, CFL1, CFP, CHEK1, CHEK2, CHIT1, CHL1, CHRDL1, CHST15, CHST2, CHST6, CKAP2, CKB, CKM, CLEC11A, CLEC1B, CLEC4M, CLEC7A, CLIC1, CLU, CMA1, CMPK1, CNDP1, CNDP2, CNTF, CNTFR, CNTN1, CNTN2, CNTN4, CNTN5, COL18A1, COL23A1, COL8A1, COLEC11, COLEC12, COMMD7, COTL1, CPB2, CPE, CPNE1, CRIPTO, CRISP3, CRK, CRLF2, CRP, CRTAM, CSF1, CSF1R, CSF2, CSF3, CSF3R, CSK, CSNK2A1, CST1, CST2, CST3, CST4, CST5, CST6, CST7, CTF1, CTLA4, CTSA, CTSB, CTSC, CTSD, CTSE, CTSG, CTSH, CTSS, CTSV, CTSZ, CX3CL1, CXCL1, CXCL10, CXCL11, CXCL12, CXCL13, CXCL16, CXCL5, CXCL6, CXCL8, CYCS, CYP3A4, DAPK2, DBNL, DCN, DCTN2, DCTPP1, DDC, DDR1, DDR2, DDX19B, DHH, DIABLO, DKK1, DKK3, DKK4, DKKL1, DLL1, DLL4, DMP1, DNAJB1, DNAJC19, DPP7, DPT, DSC3, DSG1, DSG2, DUSP3, DYNLL1, DYNLRB1, DYRK3, ECE1, ECM1, EDA, EDA2R, EDAR, EEF1B2, EFNA4, EFNA5, EFNB3, EGFR, EHMT2, EIF4A3, EIF4EBP2, EIF4G2, EIF5, EIF5A, ELANE, ENG, ENPP7, ENTPD1, ENTPD3, ENTPD5, EPB41, EPHA1, EPHA10, EPHA2, EPHA3, EPHA5, EPHB2, EPHB4, EPHB6, EPO, EPOR, EPS15L1, ERAP1, ERBB2, ERBB3, ERBB4, EREG, ERP29, ESAM, ESD, ESM1, ESR1, ETHE1, F10, F11, F2, F3, F5, F7, F9, FABP3, FABP5, FAM107A, FAM107B, FAP, FASLG, FCAR, FCER2, FCGR1A, FCGR3B, FCN1, FCN2, FCN3, FCRL3, FER, FETUB, FGF1, FGF10, FGF12, FGF16, FGF17, FGF18, FGF19, FGF2, FGF20, FGF23, FGF4, FGF5, FGF6, FGF7, FGF8, FGF9, FGFR1, FGFR2, FGFR3, FGFR4, FGG, FGR, FLRT1, FLT3, FLT3LG, FLT4, FN1, FOLH1, FRZB, FST, FSTL3, FUT3, FUT5, FYN, GAPDH, GAS1, GCG, GCKR, GDF11, GDF2, GDF5, GDF9, GDI2, GFAP, GFRA1, GFRA2, GFRA3, GHR, GNLY, GNS, GOT1, GP1BA, GP6, GPC2, GPC3, GPC5, GPI, GPNMB, GPT, GRAP2, GREM1, GRK2, GRN, GSN, GSTA3, GSTP1, GZMA, GZMB, GZMH, H1-2, H2AZ1, HAMP, HAPLN1, HAT1, HAVCR2, HBEGF, HCK, HDAC8, HDGFL2, HGF, HGFAC, HIBADH, HINT1, HIPK3, HJV, HMGB1, HMGCR, HMOX2, HNRNPA2B1, HNRNPAB, HNRNPK, HP, HPGD, HPX, HRG, HS6ST1, HSD17B1, HSD17B10, HSPA1A, HSPA8, HSPD1, HTRA2, IBSP, ICAM1, ICAM2, ICAM3, ICAM5, ICOSLG, IDE, IDS, IDUA, IFNA2, IFNG, IFNGR1, IFNL1, IFNL2, IGF1, IGF1R, IGF2R, IGFBP1, IGFBP2, IGFBP3, IGFBP4, IGFBP5, IGFBP6, IGFBP7, IL10, IL10RB, IL11, IL11RA, IL12RB1, IL12RB2, IL13, IL13RA1, IL15RA, IL16, IL17A, IL17B, IL17D, IL17F, IL17RA, IL17RB, IL17RC, IL17RD, IL18BP, IL18R1, IL18RAP, IL19, IL1A, IL1B, IL1R1, IL1RAP, IL1RAPL2, IL2, IL20, IL20RA, IL22, IL22RA1, IL22RA2, IL23R, IL24, IL25, IL27RA, IL2RA, IL2RG, IL3, IL33R, IL34, IL36R, IL37, IL3RA, IL4, IL4R, IL5, IL5RA, IL6, IL6R, IL6ST, IL7, IL7R, IMPDH1, IMPDH2, ING1, INHBA, INS, INSR, ITIH4, JAG1, JAG2, JAK2, JAM2, JAM3, JAML, KAT6A, KDR, KIF23, KIR2DL4, KIR3DL2, KIR3DS1, KIRREL3, KIT, KLK11, KLK12, KLK13, KLK14, KLK3, KLK4, KLK5, KLK6, KLK7, KLK8, KLKB1, KLRF1, KLRK1, KNG1, KPNA2, KPNB1, KRAS, KREMEN2, KRT18, KYNU, L1CAM, LAG3, LAYN, LCK, LCMT1, LCORL, LDHB, LEP, LEPR, LGALS2, LGALS3, LGALS3BP, LGALS4, LGALS8, LGMN, LIFR, LILRB1, LILRB2, LIN7B, LMNB1, LPO, LRIG3, LRP8, LRPAP1, LRRTM1, LRRTM3, LSAMP, LTA, LTA4H, LTBR, LTF, LY86, LY9, LYN, LYVE1, LYZ, MAP2K1, MAP2K2, MAP2K4, MAPK1, MAPK11, MAPK12, MAPK13, MAPK14, MAPK3, MAPK8, MAPK9, MAPKAPK2, MAPKAPK3, MAPKAPK5, MAPT, MASP1, MATK, MATN2, MATN3, MB, MBD4, MBL2, MDH1, MDK, MDM2, MED1, MEPE, MET, METAP1, METAP2, MFGE8, MFRP, MIA, MICA, MICB, MIF, MMEL1, MMP1, MMP10, MMP12, MMP13, MMP14, MMP16, MMP17, MMP2, MMP3, MMP7, MMP8, MMP9, MPL, MPO, MRC1, MRC2, MSLN, MSN, MSR1, MST1, MST1R, NAAA, NACA, NAGK, NAMPT, NANOG, NAPA, NBL1, NCAM1, NCK1, NCR1, NCR2, NCR3, NGF, NID1, NID2, NLGN4X, NME1, NME2, NMT1, NOTCH1, NOTCH2, NOTCH3, NPPA, NPPB, NR1D1, NR3C1, NRCAM, NRP1, NRXN1, NRXN3, NSFL1C, NTF3, NTF4, NTN4, NTRK1, NTRK2, NTRK3, NUDCD3, NXPH1, OCIAD1, OLFM4, OLR1, OMD, OPCML, OSM, P4HB, PA2G4, PAFAH1B2, PAK3, PAK5, PAK6, PAPPA, PARK7, PCNA, PCSK7, PCSK9, PDCD1LG2, PDE11A, PDE2A, PDE3A, PDE4D, PDE5A, PDE7A, PDE9A, PDGFA, PDGFB, PDGFC, PDGFRB, PDIA3, PDK1, PDPK1, PDXP, PEBP1, PECAM1, PES1, PF4, PFDN5, PGAM1, PGD, PGF, PGK1, PGLYRP1, PI3, PIGR, PIK3CG, PIM1, PKM, PLA2G10, PLA2G1B, PLA2G2A, PLA2G2E, PLA2G5, PLA2G7, PLAT, PLAU, PLAUR, PLCG1, PLG, PLK1, PLXNC1, POMC, PON1, POR, POSTN, PPA1, PPBP, PPIA, PPIB, PPID, PPIE, PPIF, PPP3R1, PPY, PRDX1, PRDX5, PRDX6, PRKACA, PRKCA, PRKCB, PRKCD, PRKCG, PRKCI, PRKCQ, PRKCZ, PRL, PRLR, PROC, PROK1, PROS1, PRSS1, PRSS2, PRSS22, PRSS27, PRSS3, PRTN3, PSMA1, PSMA2, PSMA6, PSMD7, PSME1, PSME3, PSPN, PTEN, PTGS2, PTH, PTHLH, PTK2, PTK6, PTN, PTPN1, PTPN11, PTPN2, PTPN6, PYY, RAC1, RAD51, RAN, RARRES2, RASA1, RB1, RBM39, RBP4, RELT, REN, RET, RETN, RGMA, RGMB, ROBO2, ROBO3, ROR1, RPS27A, RPS3, RPS6KA3, RPS6KA5, RPS7, RPSA, RSPO2, RTN4, RTN4R, S100A9, SAA1, SBDS, SCARB2, SCARF1, SCARF2, SCGB2A1, SCT, SELE, SELL, SELP, SEMA3A, SEMA3E, SEMA6A, SERPINA1, SERPINA3, SERPINA4, SERPINA5, SERPINA6, SERPINA7, SERPINC1, SERPIND1, SERPINE1, SERPINE2, SERPINF2, SERPING1, SET, SEZ6L2, SFN, SFRP1, SFTPD, SGTA, SH2D1A, SHBG, SHC1, SHH, SIGLEC1, SIGLEC14, SIGLEC6, SIGLEC7, SIGLEC9, SIRT2, SKP1, SLAMF6, SLAMF7, SLC25A18, SLITRK5, SLPI, SMPDL3A, SNRPF, SNX4, SOD1, SOD2, SORCS2, SPARC, SPARCL1, SPHK1, SPHK2, SPINT1, SPINT2, SPOCK1, SPOCK2, SPON1, SPTAN1, SRC, SSRP1, SST, STAB2, STC1, STIP1, STK16, STK17B, STX1A, SYNCRIP, TACSTD2, TBK1, TBP, TEC, TEK, TF, TFF3, TFPI, TG, TGFB1, TGFB2, TGFB3, TGFBI, TGFBR2, TGFBR3, TGM3, THBS1, THBS2, THBS4, TIE1, TIMP1, TIMP2, TIMP3, TK1, TKT, TLR2, TMPRSS15, TNC, TNF, TNFAIP6, TNFRSF10A, TNFRSF11A, TNFRSF11B, TNFRSF12A, TNFRSF13B, TNFRSF13C, TNFRSF14, TNFRSF17, TNFRSF18, TNFRSF19, TNFRSF1A, TNFRSF1B, TNFRSF21, TNFRSF25, TNFRSF4, TNFRSF6B, TNFRSF8, TNFRSF9, TNFSF11, TNFSF12, TNFSF13B, TNFSF14, TNFSF15, TNFSF18, TNFSF4, TNFSF8, TNFSF9, TNNI2, TNNI3, TOP1, TPI1, TPM1, TPM2, TPO, TPSB2, TPSG1, TPT1, TSLP, TXNDC12, TYK2, TYMS, TYRO3, UBE2I, UBE2L3, UBE2N, UCHL1, UFC1, UFM1, ULBP1, ULBP2, ULBP3, UNC5C, UNC5D, VCAM1, VEGFA, VEGFC, VIP, VTA1, VWF, WFIKKN1, WFIKKN2, WIF1, WNT7A, XCL1, XPNPEP1, XRCC6, YES1, ZAP70
